Gene lists read by software from the paper's tables and supplementary files (Rummagene). Names were converted to human gene symbols, whatever the organism studied; row order is not kept.

Genes (5): DUSP3, PDLIM1, PRKAR1A, RHOA, TMOD3
Column: 41467_2025_62862_MOESM1_ESM.pdf-0-Unnamed_1

Genes (583): A2M, ABCF3, ABRACL, ACAA2, ACP1, ACTN4, ACTR2, ACTR3, ADH1B, ADK, ADRM1, AHNAK, AHNAK2, AHSA1, AK1, AK2, AK4, AKR1A1, AKR1B10, AKR1D1, ALDH1A1, ALYREF, ANP32B, ANXA1, ANXA6, ANXA8, ANXA8L1, AP2M1, AP2S1, APBA1, APCS, APEX1, API5, ARCN1, ARF4, ARHGDIA, ARHGDIB, ARL3, ARPC1B, ARPC2, ARPC3, ARPC4, ASS1, ATG3, ATOX1, ATP1B3, ATP6V1D, ATP6V1G1, BCAM, BID, BLOC1S2, BLVRA, BLVRB, BOLA2, BROX, BSG, BTF3, BTF3L4, BUB3, BZW1, BZW2, C3, C4A, C5, C6, C8A, C8G, C9, CA1, CA2, CALR, CALU, CAND1, CAP1, CAPG, CAPN2, CAPNS1, CARHSP1, CARS1, CCT2, CCT3, CCT4, CCT5, CCT7, CCT8, CD14, CD36, CD44, CDC37, CDC42, CDH3, CFB, CFH, CFL1, CKB, CLCA2, CLIC1, CLIC4, CLTB, CMPK1, CNDP2, CNN1, CNN2, CNOT12, CNPY2, COL12A1, COL14A1, COL16A1, COL21A1, COLGALT1, COMMD2, COMT, COPE, COPS4, CORO1B, CORO7, COTL1, COX5A, COX5B, COX7C, CPSF6, CRIP2, CRKL, CS, CSTB, CTBP1, CTPS1, CTTN, CUL4A, CYB5R2, CYCS, CYRIB, DAZAP1, DBI, DBNL, DCPS, DDT, DDX21, DDX23, DDX39B, DDX42, DDX46, DDX5, DEK, DIAPH1, DNAJC13, DNAJC3, DNM1L, DNPEP, DPP3, DPYSL3, DRAP1, DSC2, DSG2, DSG3, DSTN, DUSP3, DYNC1LI1, ECHDC1, ECPAS, EDF1, EEF1A2, EEF1D, EFHD2, EFTUD2, EGFR, EHD4, EIF2A, EIF2B4, EIF2S2, EIF2S3, EIF4A1, EIF4E, EIF4G1, EIF4G2, EIF4H, EIF5, EIF5A, ELOB, EMILIN1, ENO1, ENOPH1, ERO1A, ERP29, ETF1, ETFB, ETHE1, EWSR1, EZR, F11R, F2, FABP5, FAU, FBLN5, FBN1, FCGR3A, FDXR, FEN1, FERMT3, FKBP1A, FKBP3, FKBP4, FKBP9, FLII, FLNB, FLNC, FNTA, FSCN1, FUBP1, FUBP3, FUS, G3BP1, GANAB, GBE1, GBP2, GDI1, GFPT1, GFUS, GLOD4, GMDS, GMFB, GMPS, GOT2, GPI, GPS1, GPX1, GPX3, GPX4, GRHPR, GSDME, GSPT1, GSTM3, GSTP1, GTF2I, H1-10, HBA1, HBB, HBD, HBG1, HBG2, HCFC1, HDLBP, HINT1, HMGB1, HMGB2, HMGB3, HNRNPA0, HNRNPA1, HNRNPA2B1, HNRNPA3, HNRNPAB, HNRNPC, HNRNPD, HNRNPDL, HNRNPK, HNRNPL, HNRNPM, HS1BP3, HSP90AA1, HSP90AB1, HSP90B1, HSPA4, HSPA4L, HSPA5, HSPA8, HSPH1, HTATIP2, IDH3A, IDH3G, IFI16, ILF3, IPO4, IPO5, IPO7, IPO9, IRF6, ITIH4, KHDRBS1, KPNB1, LAMTOR3, LARP1, LASP1, LCP1, LDHA, LGALS1, LRRK1, LSM2, LSM3, LSM8, LTA4H, LTBP2, LUC7L2, MAPK1, MAPRE1, MARCKS, MARS1, MAT2A, MAT2B, MCTS1, MDH1, ME2, MEAK7, MFAP4, MICALL1, MIF, MMP10, MPST, MSN, MTAP, MTHFD1, MTPN, MYG1, MYH10, MYLK, MYOM1, NAMPT, NANS, NAP1L1, NAP1L4, NARS1, NASP, NDUFS8, NDUFV2, NEDD8, NHERF1, NIT2, NME1, NME2, NONO, NPM1, NSFL1C, NSUN2, NT5C, NT5C2, NUCLEOLIN, NUDT21, NUP62, NUP93, NXN, OCIAD2, OLA1, OSTF1, OTULIN, OXSR1, P4HA1, P4HA2, P4HB, PA2G4, PABPC4, PACSIN2, PAFAH1B3, PBDC1, PCBP1, PCMT1, PCOLCE, PCYT1A, PDAP1, PDCD10, PDCD4, PDCD6IP, PDIA4, PDIA6, PDLIM1, PFDN1, PFDN6, PFKM, PFKP, PFN1, PFN2, PGAM1, PGD, PGK1, PGLS, PGLYRP2, PGM2, PIN4, PKM, PLCH1, PLG, PLIN3, PLXNB2, PMVK, PPA1, PPIA, PPIC, PPID, PPME1, PPP1CA, PPP1CB, PPP1R13L, PPP1R14B, PPP2R1A, PRDX5, PRKAR1A, PRKCSH, PRMT1, PRPF19, PRPS2, PRRC1, PSMC2, PSMD13, PSMD14, PSMD4, PSMD7, PSME1, PSME2, PSME3, PTBP1, PTBP3, PTGES3, PTK7, PTMA, PTMS, PTPA, PYCARD, PYGB, QARS1, RAB1A, RAB21, RAB3GAP2, RABL6, RAC1, RAC2, RAD23B, RAN, RANBP1, RANGAP1, RAP2B, RBM14, RBM25, RBM3, RBM39, RHOA, RHOG, RIC8A, RNPEP, RPL10A, RPL19, RPL22L1, RPL24, RPLP1, RPLP2, RPRD1B, RPS12, RPS21, RPS29, RPS5, RPS6KA3, RPS7, RPSA, RRAS, RTCA, RTRAF, S100A10, S100A2, S100A6, SAE1, SAMD9, SAR1A, SARNP, SARS1, SART3, SCRN1, SDC1, SEC14L2, SEC23A, SEPTIN10, SEPTIN9, SERBP1, SERPINA6, SERPINB1, SERPINB5, SERPINC1, SERPIND1, SERPINF2, SERPING1, SET, SFPQ, SFXN3, SH3BGRL3, SH3GL1, SH3GLB1, SHMT2, SHPK, SLC2A1, SLC35A4, SLC3A2, SLC75A1, SLC7A5, SLK, SNCG, SND1, SNRPA, SNRPF, SNX1, SNX2, SNX6, SOD2, SOD3, SPINT1, SPTAN1, SRC, SRM, SRP14, SRP68, SRP9, SRSF9, SSH3, ST13, STIP1, STMN1, STRAP, SUGT1, SYNCRIP, TAF15, TAGLN, TAGLN2, TARS1, TAX1BP3, TBCA, TBCB, TCERG1, TCP1, TFG, THBS2, THY1, TIPRL, TJP2, TKT, TLN1, TMOD3, TMSB10, TMSB4X, TNC, TOM1, TOMM22, TOP1, TP53I3, TPD52L2, TPI1, TPM2, TPT1, TRAPPC3, TRMT112, TSLIG3B, TSN, TST, TUBB3, TUBB6, TWF2, TXNDC17, TXNL1, U2AF1, U2AF2, UBA1, UBA6, UBE2I, UBE2L3, UBE2M, UBE2N, UBE2V1, UBQLN1, UCHL3, UMPS, UPP1, UQCRC1, USO1, USP14, USP5, VPS25, VPS4B, WDR1, XPO1, YBX1, YWHAB, YWHAE, YWHAG, YWHAH, YWHAQ, YWHAZ, ZNF185, ZNF207, ZYX
Column: 41467_2025_62862_MOESM3_ESM.xlsx-1_Tumor_voxel_vs_normal_adj-Genes

Genes (398): ABAT, ABL1, ACTB, ACTG1, ACTN1, ACVR1, ADA, ADAM8, ADAM9, ADD2, ADGRL1, AFDN, AIF1, AKNA, AKT1, ALCAM, ALOX5, AMBRA1, ANK3, ANXA1, ANXA2, ANXA9, AP3B1, AP3D1, APOA1, ARG1, ARVCF, ASTN2, ATP2C1, B2M, BAD, BAIAP2, BAIAP2L1, BCL10, BCL2, BCL6, BLK, BLOC1S4, BSG, CADM1, CARD11, CASP3, CAV1, CBFB, CBLB, CBLL1, CCDC88B, CCL5, CD2, CD2AP, CD300A, CD34, CD3E, CD4, CD44, CD46, CD47, CD5, CD55, CD58, CD6, CD74, CD81, CD84, CD9, CD93, CD99, CDC42EP1, CDH1, CEACAM1, CEBPB, CELSR1, CELSR2, CERCAM, CITED2, CLDN7, CLIC1, CLSTN1, CLSTN3, CNN3, COL8A2, CORO1A, CSK, CSRP1, CSTA, CTNNA1, CTNNB1, CTNND1, CTSG, CXADR, CYFIP2, CYP1B1, DCHS1, DENND6A, DHPS, DLG1, DLG3, DLG5, DMTN, DNAJA3, DNAJB6, DOCK8, DPP4, DSC2, DSP, DUSP22, DUSP3, EFNB1, EFNB2, ELANE, ELMO2, EMB, EMILIN2, EPB41L5, EPHB3, ERBB2, ESAM, ETS1, EXT1, EZR, F11R, FADD, FAT4, FBLIM1, FCGR2B, FCHO1, FER, FERMT3, FGFRL1, FGL2, FIBP, FLNA, FLOT1, FLOT2, FN1, FNDC3A, FOXJ1, FOXO3, FSTL3, GATA3, GLMN, GNAS, GOLPH3, GP1BA, GPAM, GPNMB, GTPBP4, HAVCR2, HBB, HES1, HLA-A, HLA-DMA, HLA-DMB, HLA-DPA1, HLA-DPB1, HLA-DQA1, HLA-DQA2, HLA-DQB1, HLA-DRA, HLA-DRB1, HLA-DRB5, HLA-E, HMGB1, HSPB1, HSPD1, HSPH1, ICAM1, ICAM2, ICAM3, IDO1, IGF1, IGFBP2, IL18, IL1RAP, IL1RN, IL4I1, IL6ST, ILK, IRAK1, ITCH, ITGA1, ITGA11, ITGA2, ITGA2B, ITGA3, ITGA4, ITGA5, ITGA6, ITGA7, ITGAE, ITGAL, ITGAM, ITGAV, ITGAX, ITGB1, ITGB2, ITGB3, ITGB5, ITPKB, JAG1, JAK1, JAK2, JAK3, JUP, KIFAP3, KIFC3, KIT, KLF4, KRT18, L1CAM, LAMA5, LCK, LEF1, LGALS1, LGALS3, LGALS9, LILRB2, LILRB4, LIMS1, LIMS2, LOXL3, LPP, LRP6, MAD2L2, MALT1, MAP2K5, MAP3K8, MAPK14, MAPK7, MBP, MDK, METAP1, METTL3, MIA3, MINK1, MMRN1, MSN, MYADM, MYH9, MYL9, MYO10, MYOT, NCAM2, NCK1, NCK2, NCKAP1L, NECTIN1, NECTIN2, NEGR1, NEO1, NEXN, NF2, NFAT5, NKAP, NOTCH1, NPTN, NRCAM, NT5E, OBSCN, OBSL1, PAG1, PAK4, PALLD, PARVA, PAWR, PCDH1, PDE5A, PDGFRA, PDLIM1, PDLIM5, PECAM1, PIEZO1, PIK3CA, PIK3CB, PIK3CG, PIP5K1C, PKD1, PKP2, PKP3, PKP4, PLAUR, PLEK, PLEKHA7, PLPP3, PLXNB2, PNP, PODXL, PPIA, PPM1F, PPP1CA, PRDX2, PRKAR1A, PRKCA, PRKCD, PRKCQ, PRKCZ, PRKG1, PRNP, PSEN1, PTK2, PTPN11, PTPN2, PTPN23, PTPN6, PTPRC, PTPRF, PTPRM, PTPRS, PVR, PYCARD, RAB10, RAC2, RAP2B, RARA, RASAL3, RC3H2, RELA, RGCC, RHOA, RHOH, RIC8A, RIPK2, ROBO1, ROCK1, RUNX1, RUNX3, S100A11, S100A8, S100A9, SART1, SASH3, SCARF2, SCRIB, SDC4, SELL, SELP, SEMA4A, SEMA4C, SEMA4D, SERPINB8, SERPINE2, SERPINF2, SHC1, SIGLEC1, SIRPA, SKAP1, SLC7A1, SOCS6, SOX12, SOX13, SOX4, SPI1, SPINT2, SPN, SRC, SRF, STAT5B, STK10, STXBP1, STXBP3, SWAP70, SYK, SYNJ2BP, TENM1, TENM4, TFRC, TGFB1, TGFB2, TIPE2, TJP2, TJP3, TLN1, TLN2, TMOD3, TNIP1, TNXB, TRAF6, TWSG1, TYK2, UBASH3B, VAV1, VCAM1, VCL, VEGFA, VEZT, VMP1, VNN1, VSIG4, WNK1, YES1, YTHDF2, ZAP70, ZBTB1, ZBTB7B, ZC3H12A, ZC3H8, ZMIZ1, ZNF703
Column: 41467_2025_62862_MOESM3_ESM.xlsx-2_Human_breast_tumors-Proteins

Genes (252): ABL1, ACTB, ACTG1, ACTN1, ACVR1, ADAM8, ADAM9, AKT1, ALCAM, AMBRA1, AMIGO2, ANXA1, ANXA2, AP3B1, AP3D1, ARG1, ATP2C1, B2M, BAD, BAIAP2, BAIAP2L1, BCL10, BLOC1S4, BSG, CARD11, CASP3, CAV1, CBFB, CBLB, CBLL1, CD274, CD2AP, CD44, CD46, CD47, CD55, CD58, CD74, CD81, CD9, CD99, CDC42EP1, CEBPB, CLIC1, CLSTN1, CNN3, COL13A1, CORO1A, CSK, CSRP1, CTNNA1, CTNNB1, CTNND1, CXADR, CYP1B1, DENND6A, DHPS, DLG1, DLG2, DLG3, DLG5, DNAJA3, DNAJB6, DSC1, DSP, DUSP3, EBI3, EFNB1, EFNB2, ELMO2, EPB41L5, ERBB2, ESAM, ETS1, EXT1, EZR, F11R, FADD, FAT4, FBLIM1, FER, FIBP, FLNA, FLOT1, FLOT2, FN1, FNDC3A, FYN, GCNT2, GLMN, GNAS, GOLPH3, GTPBP4, HFE, HLA-A, HLA-DPA1, HLA-DRA, HLA-DRB1, HLA-DRB5, HLA-E, HMGB1, HSPB1, HSPD1, HSPH1, ICAM1, ICAM2, IL18, IL1B, IL1RAP, IL6ST, ILK, IRAK1, ITCH, ITGA1, ITGA2, ITGA3, ITGA5, ITGA6, ITGAV, ITGB1, ITGB5, JAK1, JUP, KIFAP3, KIFC3, KRT18, L1CAM, LAMA5, LCK, LGALS1, LGALS3, LIMS1, LIMS2, LPP, LYN, MAD1L1, MALT1, MAPK14, MAPK7, MBP, METAP1, METTL3, MIA3, MILR1, MINK1, MSN, MYADM, MYH9, MYL12A, MYL9, MYO10, NCK1, NCK2, NEO1, NEXN, NFAT5, NKAP, NPTN, NT5E, OBSL1, PAK4, PALLD, PARVA, PAWR, PDLIM1, PDLIM5, PIEZO1, PIK3CA, PIK3CB, PIP5K1C, PKP2, PKP3, PKP4, PLAUR, PLEKHA7, PLXNB2, PNP, PODXL, PODXL2, PPIA, PPM1F, PPP1CA, PRDX2, PRKAR1A, PRKCA, PRKCD, PRNP, PSEN1, PTK2, PTPN11, PTPN2, PTPN23, PTPRF, PTPRM, PVR, PYCARD, RAB10, RAC2, RAP2B, RC3H1, RC3H2, RDX, RELA, RHOA, RIC8A, RIPK2, ROCK1, RPS3, RUNX1, S100A11, SART1, SCARF2, SCRIB, SDC4, SEMA4C, SERPINB8, SH2B3, SHC1, SLC7A1, SPINT2, SRC, SRF, ST3GAL4, STAT5B, STK10, STXBP1, STXBP3, SWAP70, TFRC, TGFB1, TGFB2, TGFBR2, TJP2, TLN1, TLN2, TMOD3, TNFRSF21, TNIP1, TWSG1, TYK2, UBASH3B, VCAM1, VCL, VEGFA, VEZT, WNK1, YES1, YTHDF2, ZC3H12A, ZFP36L1, ZMIZ1, ZNF703
Column: 41467_2025_62862_MOESM3_ESM.xlsx-3_TNBC_MDA-MB-231-Proteins

Genes (133): ACTB, ACTG1, ACTN1, ADA, ALCAM, ANXA1, AP3B1, AP3D1, B2M, BAD, BAIAP2, BAIAP2L1, BCL10, BSG, CADM1, CASP3, CAV1, CBFB, CD2AP, CD44, CD55, CD81, CD9, CDC42EP1, CEBPB, CLIC1, CNN3, CSK, CSRP1, CTNNA1, CTNNB1, CTNND1, DCHS1, DHPS, DLG1, DSP, DUSP3, EZR, FADD, FBLIM1, FLNA, FLOT1, FLOT2, FN1, FNDC3A, GLMN, GNAS, GOLPH3, GTPBP4, HLA-A, HSPB1, HSPD1, HSPH1, ICAM1, IL6ST, ILK, ITGA1, ITGA11, ITGA2, ITGA3, ITGA4, ITGA5, ITGAV, ITGB1, ITGB5, JAG1, JUP, KRT18, L1CAM, LGALS1, LGALS3, LIMS1, LOXL3, LPP, MAD1L1, MALT1, MAPK14, METAP1, MSN, MYADM, MYH9, MYL9, NCK1, NEXN, NOD2, NT5E, PALLD, PARVA, PAWR, PDLIM1, PDLIM5, PLXNB2, PNP, PPIA, PPM1F, PPP1CA, PRDX2, PRKAR1A, PRKCA, PRKCD, PRNP, PTK2, PTPN11, PTPN23, PVR, RAB10, RDX, RELA, RHOA, RIC8A, RIPK2, RPS3, S100A11, SART1, SCRIB, SERPINB8, SERPINE2, SHC1, STK10, STXBP1, STXBP3, SWAP70, TFRC, TGFB2, TJP2, TLN1, TLN2, TMOD3, UBASH3B, VCL, WNK1, YTHDF2, ZFP36L1
Column: 41467_2025_62862_MOESM3_ESM.xlsx-4_Hs576t-Proteins

Genes (258): ABAT, ABL1, ACTB, ACTN1, ADA, ADAM8, ADAM9, ADD2, AFDN, AIF1, AKT1, ALCAM, ALOX5, ANK3, ANXA1, ANXA2, AP3B1, AP3D1, APOA1, ARG1, ARG2, ARVCF, B2M, BAD, BAIAP2, BAIAP2L1, BSG, CASP3, CAV1, CBFB, CBLB, CBLL1, CCDC88B, CD177, CD1D, CD2AP, CD44, CD46, CD47, CD58, CD74, CD9, CD93, CD99, CDC42EP1, CDH1, CDH23, CEBPB, CELSR2, CLIC1, CLSTN1, CNN3, CORO1A, CR1, CSK, CSRP1, CSTA, CTNNA1, CTNNB1, CTNND1, CTSG, CXADR, CYFIP2, DENND6A, DHPS, DLG1, DLG3, DNAJA3, DNAJB6, DOCK8, DSC1, DSC2, DSP, DUSP3, ELANE, EPB41L5, EPCAM, ERBB2, EZR, F11R, FADD, FBLIM1, FERMT3, FIBP, FLNA, FLOT1, FLOT2, FN1, FOXO3, GATA3, GLMN, GNAS, GOLPH3, GP1BA, GPNMB, GTPBP4, HBB, HES1, HFE, HLA-A, HLA-DQA2, HLA-DRB5, HLA-E, HMGB1, HSPB1, HSPD1, HSPH1, ICAM3, IGFBP2, IL18, IL1RAP, IL1RN, IL6ST, ILK, IRAK1, ITCH, ITGA2, ITGA2B, ITGA6, ITGAL, ITGAM, ITGAV, ITGAX, ITGB1, ITGB2, ITGB5, ITPKB, JAML, JUP, KIFAP3, KRT18, LAMA5, LGALS1, LGALS3, LGALS9, LILRB2, LPP, MAD1L1, MALT1, MAPK14, MBP, METAP1, METTL3, MIA3, MINK1, MMRN1, MPZ, MSN, MYH9, MYL12A, MYL9, NCAM2, NCK1, NCK2, NECTIN1, NECTIN2, NEXN, NF2, NOTCH1, NPTN, NT5E, OBSL1, PAG1, PAK4, PALLD, PARVA, PAWR, PDE5A, PDLIM1, PDLIM5, PECAM1, PIEZO1, PIK3CB, PIP5K1C, PKP2, PKP3, PKP4, PLEKHA7, PLXNB2, PNP, PODXL, PPIA, PPM1F, PPP1CA, PRDX2, PRKAR1A, PRKCD, PRKCZ, PTK2, PTPN11, PTPN2, PTPN23, PTPN6, PTPRC, PTPRF, PVR, PYCARD, RAB10, RAP2B, RC3H1, RDX, RELA, RET, RHOA, RIC8A, RIPK2, RIPOR2, ROCK1, RPS3, RUNX1, S100A11, S100A8, S100A9, SART1, SASH3, SCRIB, SELPLG, SEMA4C, SERPINB8, SERPINE2, SERPINF2, SHC1, SIRPA, SIRPB1, SLC7A1, SOX13, SPINT2, SPN, SRC, ST3GAL4, STK10, STXBP3, STXBP6, SWAP70, SYK, SYNJ2BP, TFRC, TGFB1, TIPE2, TJP2, TJP3, TLN1, TLN2, TMOD3, TNIP1, TWSG1, UBASH3B, VAV1, VCL, VNN1, VSIR, WNK1, YES1, YTHDF2, ZC3H8, ZFP36L1, ZMIZ1, ZNF703
Column: 41467_2025_62862_MOESM3_ESM.xlsx-5_CTCs_rank-Unnamed_1; 41467_2025_62862_MOESM3_ESM.xlsx-5_CTCs_rank-Homo-cluster; 41467_2025_62862_MOESM3_ESM.xlsx-5_CTCs_rank-Heterotypic_clusters; 41467_2025_62862_MOESM3_ESM.xlsx-5_CTC_norm_protein_intensity-Proteins

Genes (241): ABAT, ABL1, ACTN1, ADA, ADAM8, ADAM9, ADD2, AFDN, AIF1, AKT1, ALCAM, ALOX5, ANK3, ANXA1, ANXA2, AP3B1, AP3D1, APOA1, ARG1, ARG2, ARVCF, B2M, BAD, BAIAP2, BAIAP2L1, BSG, CASP3, CAV1, CBFB, CBLB, CBLL1, CCDC88B, CD177, CD1D, CD2AP, CD44, CD46, CD47, CD58, CD74, CD9, CD93, CD99, CDC42EP1, CDH1, CDH23, CEBPB, CELSR2, CLIC1, CLSTN1, CNN3, CORO1A, CR1, CSK, CSRP1, CSTA, CTNNA1, CTNNB1, CTNND1, CTSG, CXADR, CYFIP2, DENND6A, DHPS, DLG3, DNAJA3, DNAJB6, DOCK8, DSC1, DSC2, DSP, DUSP3, ELANE, EPB41L5, EPCAM, ERBB2, F11R, FADD, FBLIM1, FERMT3, FIBP, FLOT1, FLOT2, FN1, FOXO3, GATA3, GLMN, GNAS, GP1BA, GPNMB, GTPBP4, HBB, HES1, HFE, HLA-DRB5, HLA-E, HSPB1, HSPD1, HSPH1, ICAM3, IGFBP2, IL18, IL1RAP, IL1RN, IL6ST, ILK, ITCH, ITGA2, ITGA2B, ITGA6, ITGAL, ITGAM, ITGAV, ITGAX, ITGB1, ITGB2, ITGB5, JAML, JUP, KIFAP3, KRT18, LAMA5, LGALS1, LGALS3, LGALS9, LILRB2, LPP, MAD1L1, MALT1, MAPK14, MBP, METAP1, METTL3, MIA3, MINK1, MMRN1, MPZ, MSN, MYH9, MYL9, NCAM2, NCK1, NCK2, NECTIN1, NECTIN2, NEXN, NF2, NPTN, NT5E, OBSL1, PAG1, PAK4, PALLD, PAWR, PDE5A, PDLIM1, PDLIM5, PECAM1, PIEZO1, PIK3CB, PIP5K1C, PKP2, PKP3, PKP4, PLEKHA7, PLXNB2, PNP, PODXL, PPIA, PPM1F, PRDX2, PRKCD, PRKCZ, PTK2, PTPN11, PTPN2, PTPN23, PTPN6, PTPRC, PTPRF, PVR, PYCARD, RAB10, RAP2B, RC3H1, RDX, RELA, RET, RHOA, RIC8A, RIPK2, RIPOR2, ROCK1, RPS3, RUNX1, S100A11, S100A8, S100A9, SART1, SASH3, SCRIB, SELPLG, SEMA4C, SERPINB8, SERPINE2, SERPINF2, SHC1, SIRPB1, SLC7A1, SOX13, SPINT2, SPN, SRC, ST3GAL4, STK10, STXBP3, STXBP6, SWAP70, SYK, SYNJ2BP, TFRC, TGFB1, TIPE2, TJP2, TJP3, TLN1, TLN2, TMOD3, TNIP1, TWSG1, UBASH3B, VAV1, VCL, VNN1, VSIR, WNK1, YES1, ZC3H8, ZFP36L1, ZMIZ1, ZNF703
Column: 41467_2025_62862_MOESM3_ESM.xlsx-5_CTC_norm_protein_intensity-Genes

Genes (30): ACTB, ANXA1, BSG, CD44, CLIC1, DSC2, DUSP3, EZR, F11R, FERMT3, HBB, HMGB1, HSPH1, LGALS1, MSN, PDLIM1, PLXNB2, PPIA, PPP1CA, PRKAR1A, PYCARD, RAC2, RAP2B, RHOA, RIC8A, SERPINF2, SRC, TJP2, TLN1, TMOD3
Column: 41467_2025_62862_MOESM3_ESM.xlsx-6_Rscore_template-Unnamed_0; 41467_2025_62862_MOESM3_ESM.xlsx-6_Rscore_template-Unnamed_23

Genes (8): ANXA1, BSG, EZR, HSPH1, PLXNB2, PPP1CA, RAP2B, RHOA
Column: 41467_2025_62862_MOESM3_ESM.xlsx-7_KM_plots_of_candidates-Representative_KM_plots_of_top_candidates_from_multiple_dataset_integration

Genes (8): ACTG1, AP3B1, AP3D1, HSPD1, PTPN11, TJP2, TLN1, TLN2
Column: 41467_2025_62862_MOESM3_ESM.xlsx-7_KM_plots_of_candidates-Unnamed_21

Genes (19): AGRN, ARF6, ATP1B1, EHD4, GDI2, GNAS, IGSF3, IQGAP1, KRT8, MYO1C, NCKAP1, NRAS, PGK1, PLXNB2, RAB5B, RAC1, RAP1B, RAP2B, SNAP23
Column: 41467_2025_62862_MOESM3_ESM.xlsx-7_KM_plots_of_candidates-Unnamed_23

Genes (367): ABCC1, ABLIM1, ACLY, ACO1, ACTA2, ACTB, ACTBL2, ACTN1, ACTN4, ACTR2, ADAM10, ADAM17, ADH5, AGL, AHCY, AHNAK, AHSG, AKAP11, ALB, ALCAM, ALDH1A2, ALDH9A1, ALDOA, ALDOC, ANXA1, ANXA11, ANXA2, ANXA4, ANXA5, ANXA6, ANXA7, AP2M1, APEH, ARF1, ARF6, ARHGDIA, ARPC1B, ARPC5, ATOSA, ATP1A1, ATP1B3, ATP2B2, ATP2B4, ATP5F1B, ATP6V1E1, AXIN2, AZGP1, BARD1, BLMH, BSG, BSN, C1QTNF5, C3, C4A, C9, CAD, CALR, CAND1, CANX, CAP1, CAPZA1, CAPZB, CAST, CCT4, CCT7, CCT8, CD151, CD55, CD81, CDC37, CDK1, CFL1, CHMP5, CKAP4, CLTC, CNP, CNTNAP4, COPG1, CPB2, CPNE3, CRMP1, CS, CSRP1, CSTA, CTSD, CYRIB, DARS1, DBI, DCTN2, DDAH1, DDB1, DENND1A, DIP2B, DLG1, DPH5, DPP3, DSG1, DSG2, DSP, DYNC1H1, EEF1A1, EEF1B2, EEF1D, EEF1G, EFNB1, EHD1, EHD4, EIF3G, EIF4A1, EIF5A, EIF6, ELOC, ENO1, EPB41, EZR, F2, F5, FARP1, FDPS, FIGNL1, FLNA, FLNB, FLOT1, FLOT2, FN1, GAPDH, GC, GDI1, GDI2, GNA11, GNAI2, GNAQ, GNAS, GNB2, GPI, GRIK4, GSN, H2AC1, HLA-A, HSP90AA1, HSP90B1, HSPA4, HSPA5, HSPA8, HSPD1, HSPH1, HYOU1, ILK, IQGAP1, IST1, ITGA2, ITGA6, ITGAV, ITGB1, ITGB3, KDM8, KIF4A, KRT1, KRT10, KRT2, KRT25, KRT5, KRT9, LAMC1, LDHA, LDHB, LIMS1, LNPEP, LRRC1, LSM8, LTA4H, LTF, MACROH2A1, MARCKS, MAT2A, MDH1, MOB1A, MPZL1, MVB12A, MYH9, MYL12A, MYL6, MYO1D, NAPA, NAV3, NCKAP1, NCSTN, NDRG1, NECTIN2, NME1, NRAS, NSF, NUDT5, OTUB1, P4HB, PABPC1, PACSIN3, PAFAH1B2, PAFAH1B3, PAICS, PARK7, PCBP1, PCMT1, PDCD6IP, PDIA3, PDIA6, PEBP1, PEF1, PEPD, PFKP, PFN1, PGAM1, PGBD1, PGD, PGK1, PIWIL3, PKM, PLSCR3, PLXNB2, PNP, POGLUT2, POLR3B, PPA1, PPFIA3, PPIA, PPP1CA, PPP2R1A, PRDX1, PRDX6, PRKCSH, PRXL2A, PSMA5, PSMD12, PSMD8, PTGFRN, PTPRA, PTPRJ, RAB10, RAB11A, RAB14, RAB1A, RAB3A, RAB5B, RAB5C, RAB7A, RAC1, RACK1, RALA, RAP1A, RAP1B, RAP2B, RARS1, RBP3, RHOA, RHOG, RIC1, RNPEP, RPL10, RPL19, RPL21, RPL4, RPL7A, RPL9, RPLP1, RPLP2, RPN1, RPS14, RPS15A, RPS16, RPS18, RPS2, RPS20, RPS23, RPS24, RPS25, RPS3, RPS4X, RPS6, RPS8, RRAS2, RUVBL1, S100A7, S100A9, S100PBP, SCARB1, SCLT1, SCN11A, SDC4, SDCBP, SEPTIN11, SEPTIN7, SEPTIN8, SEPTIN9, SERPINC1, SH3GLB1, SLC1A5, SLC2A1, SLC2A14, SLC30A1, SLC3A2, SLC6A14, SLC7A1, SLK, SNAP23, SOD1, SPTBN1, SRI, SSBP1, ST13, STIP1, STK10, STK26, STOM, STRAP, STUB1, STXBP3, SUPT16H, SUPV3L1, SYPL1, TBR1, TBXAS1, TCP1, TFRC, THBS1, THBS4, TKT, TLN1, TMX1, TOM1L2, TPI1, TPM4, TPP2, TPT1, TRIM23, TRPM2, TSG101, TSPAN14, TSSK1B, TUBA1A, TUBA4A, TUBB, TUBB4B, TXN, TXNDC17, TXNRD1, UBA52, UBE2V1, USP36, VCAN, VCL, VCP, VPS26A, VPS28, VPS35, WAS, WDR1, XPO1, XRCC5, YBX3, YKT6, YWHAB, YWHAE, YWHAG, YWHAQ, YWHAZ, ZFHX3, ZYX
Column: 41467_2025_62862_MOESM3_ESM.xlsx-8_EVs-Unnamed_23

Paper: PMC12357858 (part 1 of 2)
